Paper: PMC10818171
Source: Rummagene, which extracts columns of genes from supplementary tables. Genes are given as human symbols even where the study used another organism, and not in the table's order.

Column: jbr-38-1-51.nxml-Table_1-Genes
Genes (5): ACTB CASTOR2 GAPDH RBM47 ZNF621
